Paper: PMC12146241
Source: Rummagene, which extracts columns of genes from supplementary tables. Genes are given as human symbols even where the study used another organism, and not in the table's order.

Column: 12672_2025_2838_MOESM1_ESM.docx-1-APOE
Genes (22): C1QA, HLA-DRA, RNASE1, CD9, CTSB, CTSL, HLA-DPB1, SPP1, HLA-DRB1, C1QB, CSTB, CD74, C1QC, APOC1, HLA-DPA1, FTL, CTSD, HBEGF, CD68, GPNMB, PLIN2, SLC1A3

Column: 12672_2025_2838_MOESM1_ESM.docx-1-GCHFR
Genes (22): LGALS1, PLXDC2, CD83, PLAUR, ETS2, FCGR2A, PLTP, RETN, BRI3, FPR3, CYBB, RNASET2, C3AR1, GSTO1, IL4I1, KCTD12, CD86, CD84, ATF5, CREG1, VIM, CD81

Column: 12672_2025_2838_MOESM1_ESM.docx-1-TYROBP
Genes (22): FCGR2B, CYP27A1, VSIG4, SELENOP, SLCO2B1, FCGR3A, MAFB, DAB2, HLA-DQA2, HLA-DMA, FCER1G, OLR1, CAPG, HMOX1, TREM2, GRN, CXCL3, ENO1, GRINA, AIF1, MS4A4A, AP2S1

Column: 12672_2025_2838_MOESM1_ESM.docx-1-A2M
Genes (22): TIMP2, ITGB2, IGSF6, LAPTM5, SOAT1, SDC2, LYZ, MAF, RGCC, ABCA1, CLEC5A, NINJ1, TPP1, MACROH2A1, ALCAM, MGAT1, GPR34, IFI30, CPM, CPVL, PPT1, STAB1

Column: 12672_2025_2838_MOESM1_ESM.docx-1-HLA-DQA1
Genes (21): NPC2, MS4A7, PSAP, HLA-DQB1, CCL2, CD14, HLA-DRB5, FABP5, CTSA, CCL18, CD163, MSR1, ACP5, CCL3, FBP1, CTSZ, GPX1, NUPR1, MARCO, LIPA, PRDX1

Column: 12672_2025_2838_MOESM1_ESM.docx-1-ARHGAP18
Genes (21): RGS1, HEXA, CXCL16, MRC1, HEXB, SLC16A10, ANXA5, ALOX5AP, RNASE6, LIMS1, SCD, F13A1, TFRC, LILRB4, CST3, LRP1, PMP22, LAMP1, GM2A, SLC11A1, LAIR1

Column: 12672_2025_2838_MOESM1_ESM.docx-1-FCGRT
Genes (21): ATP6V1F, COLEC12, ZNF385A, BCAT1, MRC1, TGFBI, CSF1R, PLA2G7, FOLR2, LGMN, MS4A6A, PLD3, CTSC, CXCL2, CTSH, VCAN, GLUL, HLA-DMB, SGK1, FTH1, ASAH1

Column: 12672_2025_2838_MOESM1_ESM.docx-2-Gene
Genes (10): LIMS1, TGFBI, MRC1, CD163, GAPDH, LYZ, CD9, FBP1, IL10, CCL2
